Source: Rummagene, which extracts columns of genes from supplementary tables. Genes are given as human symbols even where the study used another organism, and not in the table's order.

Genes (492): ABCE1, ABHD13, ABHD5, ABI1, ACER3, ACOX1, ACTR3, ADAM9, ADAT2, ADGRE2, AFAP1, AFF4, AGPAT3, AGPS, ALCAM, ANAPC16, APBB2, APOL6, ARHGAP18, ARHGAP29, ARHGAP5, ARL4C, ARL6IP5, ASPH, ATF6, ATG12, ATP2C1, ATP6V0A2, ATXN1, AZIN1, BCAP29, BCAT1, BCLAF1, BMAL2, BMPR2, BORCS7, BPNT2, BRWD1, BRWD3, C11orf58, C6orf120, C6orf62, C6orf89, CALM1, CALU, CANX, CAPRIN1, CARD8, CAV2, CAVIN2, CBX5, CCDC50, CD164, CD44, CD46, CD55, CD59, CD93, CDC42EP3, CDC50A, CDC73, CDK6, CELF1, CELF2, CFLAR, CHMP1B, CHST15, CLCN3, CLEC2D, CLIC4, CLN8, CLTC, CORO1C, COX19, CPD, CPPED1, CPSF2, CPSF6, CREB1, CREB5, CREBL2, CREBZF, CRTAP, CTSS, CTTNBP2NL, CXADR, CYBB, CYCS, CYLD, CYP20A1, CYRIA, DCBLD2, DCP2, DCUN1D4, DDX46, DENR, DIDO1, DNAJC10, DNAJC3, DPY19L1, DRAM1, DYNC1LI2, EID1, EIF2S3, EIF4EBP2, EIF5, EIF5A2, ELK4, EMC1, ENAH, EREG, ERLIN2, ERO1B, ESYT2, ETNK1, F11R, FAM8A1, FAR1, FBXO28, FCMR, FECH, FGF5, FGFR1, FGL2, FKBP14, FOXP1, FRS2, G2E3, GALNT1, GAS7, GDAP2, GFPT1, GGCX, GHITM, GLIPR1, GLS, GNAI3, GNAQ, GNB4, GOSR2, GPBP1, GPR180, GRK3, GRSF1, GSPT1, GTPBP10, H3-3B, HAPSTR1, HMGCR, HNRNPA2B1, HNRNPA3, HNRNPU, HOOK3, HS2ST1, IDE, IDS, IFIT5, IFNAR1, IGFBP5, IKBIP, IKZF1, IL17RA, IL6R, IL6ST, IL7R, IPO5, IPO7, IPO9, IRF2BP2, ITGAV, ITGBL1, ITM2B, ITPRIPL2, IVNS1ABP, KCMF1, KCTD12, KDELR2, KIF5B, KLF3, KLHL5, KPNA1, KPNA4, KRR1, LAMC1, LAMP2, LARP4, LDHA, LGALS8, LILRA1, LITAF, LMAN1, LMBR1, LNPK, LPGAT1, LPP, LRPAP1, LYN, MAP3K2, MAPK1, MAPK14, MAPK1IP1L, MAVS, MBNL1, MCMBP, MCTP2, MDM2, MDM4, MED13L, METTL8, MIB1, MME, MON2, MPZL1, MRPL19, MTURN, NAA25, NAA38, NAA50, NABP1, NAMPT, NAP1L1, NCOA1, NCOR1, NECTIN3, NEDD4L, NFIX, NFYB, NHLRC2, NIBAN1, NIPA2, NKAPD1, NMT2, NSD2, NSL1, NUCKS1, NUFIP2, OPA1, ORAI2, ORC4, OSBPL8, OSTM1, PAFAH1B2, PAK2, PANK3, PAPPA, PARVA, PAXBP1, PCBP2, PCNX1, PCYOX1, PDCD4, PDLIM5, PDXK, PGM3, PGRMC2, PHLDA1, PICALM, PIK3CG, PLA2G12A, PLXDC2, PMPCB, PNRC1, POFUT1, POU2F2, PPM1A, PPP1CB, PPP2R1B, PRKCB, PRPF40A, PRRG4, PSMB2, PSME3IP1, PTAR1, PTBP3, PTCD3, PTGR3, PTP4A1, PTPN14, PTPN4, PTPRC, PTPRJ, PTTG1IP, PUM2, QKI, RAB10, RAB11A, RAB14, RAD23B, RAD50, RALGPS2, RAP2B, RBM27, RBMS2, RCOR3, REEP3, RFLNB, RHOQ, RIT1, RNF11, RNF141, RNF213, RPP14, RSRC2, RTN3, RXRA, SAMD8, SAP18, SC5D, SCAMP1, SCARB2, SEC62, SEL1L, SELENOI, SEMA3E, SENP6, SERBP1, SERINC3, SERPINE1, SF3B3, SFXN1, SGCB, SH3GLB1, SKA2, SKP1, SLAIN2, SLC16A7, SLC1A4, SLC25A21, SLC2A1, SLC30A5, SLC30A6, SLC30A7, SLC35F6, SLC36A4, SLC38A1, SLC38A2, SLC43A2, SLC4A7, SLC6A15, SLC6A6, SLC7A11, SLC7A6, SLC9A7, SLCO3A1, SMAD2, SMAD5, SMC1A, SMCHD1, SMU1, SNAP29, SNCA, SNTB2, SOAT1, SOCS4, SOD2, SORL1, SP1, SP3, SPARC, SPCS3, SPN, SPOPL, SPRYD7, SREK1IP1, SRPRB, SRSF1, SRSF10, SSR1, SSR3, SSX2IP, ST13, ST8SIA4, STAM2, STAT1, STK17A, STK17B, STK4, STRN, STT3A, STX7, STXBP5, STYX, SYAP1, SYNCRIP, SYNJ2, SYNJ2BP, TACC1, TAOK1, TAPBP, TC2N, TEAD1, TFAM, TFPI, TFPI2, TGFBR1, THBS1, TIA1, TIMP2, TLCD4, TLK1, TLR4, TM9SF2, TM9SF3, TMBIM6, TMC7, TMCC3, TMCO1, TMED5, TMED7, TMEM106B, TMEM123, TMEM154, TMEM167A, TMEM185B, TMEM33, TMEM39A, TMEM41B, TMEM87B, TMOD3, TMPO, TMTC3, TMX1, TNFRSF11A, TNFSF13B, TNRC6B, TOR1AIP2, TPD52, TPGS2, TPM3, TPP1, TPT1, TRAF6, TRAM1, TRIM38, TSN, TSPAN14, TUBB1, TUSC3, UBASH3B, UBE2B, UBE2F, UBE2H, UBE2J1, UBE2K, UBE2W, UBL3, UCHL5, UGDH, UGGT1, UQCRB, USP15, USP38, USP4, USP47, USP6NL, USP7, USP9X, UTP15, VAPA, VCAN, VCPIP1, VKORC1L1, VPS36, VPS53, WASF2, WDR26, WDR33, WDR36, WDR77, WDR82, WIPF1, WIPI2, WSB2, XPO4, XPR1, YAF2, YBX3, YIPF6, YME1L1, YWHAB, YWHAZ, ZBTB44, ZBTB7A, ZDHHC21, ZEB2, ZFAND5, ZFP36L1, ZFP36L2, ZMYM2, ZNF148, ZNF451, ZNHIT6
Column: 41416_2026_3451_MOESM6_ESM.xlsx-工作表1-APA_site_number_1

Genes (490): ABI2, ACOX3, ACSL1, ACSL4, ACTG1, ACTN1, ACTR2, ADAMTS5, ADK, AEBP2, AGPAT5, ALDH6A1, ANAPC7, ANKRD44, ANTXR2, ARL5A, ARMC8, ARNT, ASXL1, ATG5, ATP2A2, ATP6V1C1, ATP6V1G1, BACH1, BBIP1, BBX, BCCIP, BCL10, BNIP3L, BTF3L4, C19orf12, C1GALT1, C5orf24, CALCOCO2, CALHM5, CALML4, CAPN2, CAPZA2, CAST, CCDC47, CCDC88A, CCDC90B, CCND1, CCNT2, CCT6A, CD36, CD47, CDC27, CDK12, CDS2, CEP57, CERS6, CERT1, CGGBP1, CHORDC1, CHTOP, CIAO1, CISD1, CLDN1, CLU, CNBP, CNOT6L, COG5, COL4A1, COPS2, COX11, COX20, CREBRF, CRIM1, CRIPT, CRNKL1, CRYZL1, CSNK1G3, CTSB, CTSC, CUL4A, CUL4B, CUX1, CYB5B, CYBRD1, CYP1B1, DAZAP2, DBT, DCAF7, DCUN1D1, DDX17, DEK, DERL1, DHDDS, DIP2A, DLG1, DNAJA2, DNAJB12, DSC2, EEA1, EFCAB14, EGLN1, EIF1AX, EIF2AK2, EIF3J, EIF4E3, EIF4G3, ELOC, EMB, ENOSF1, ENSA, ENTPD7, EP300, EPB41, ERCC6, ETS1, EVI2A, EVI2B, EXOC7, FAABTP, FAM168A, FAM204A, FAM20B, FBXW2, FGF2, FLRT2, FMNL3, FPGT, FYB1, FYTTD1, G3BP1, G3BP2, GATC, GBP2, GCA, GCNT1, GGA2, GID4, GJC1, GLRX5, GNG12, GOLGA3, GPBP1L1, GRB2, GRPEL1, GTF3C3, GXYLT1, H2AZ2, HEATR1, HELZ, HERC4, HIGD1A, HLA-DPB1, HLCS, HSD17B11, HSDL1, HSPA13, HYCC2, ICMT, IGF1R, IGF2BP1, IKZF3, IL16, ILF3, INPP4A, IPCEF1, IRAK3, IRF1, IRS1, ITCH, ITPR2, JADE1, JCAD, KCNJ15, KDSR, KGD4, KIAA0513, KIF13A, KIRREL1, KMT2A, KMT5B, KRAS, LAPTM5, LCORL, LCP1, LDLR, LEPROT, LGR4, LILRB2, LIN7C, LMO4, LRRC8B, LSM14A, LYZ, MACF1, MAGT1, MALT1, MAPK9, MARCKS, MATR3, MBNL3, MCL1, MDFIC, MEAF6, MEAK7, MED13, MESD, MIA3, MIEF1, MIMS2, MKLN1, MMP16, MOB1B, MPRIP, MR1, MRPL30, MRPL42, MTDH, MTMR6, MTMR9, MXD1, MXI1, MYEF2, MYO6, MYSM1, MZT1, NAV1, NCBP1, NCS1, NDFIP1, NDFIP2, NDST1, NEMP2, NETO2, NFAT5, NFIB, NIFK, NIN, NKTR, NOTCH2, NR3C1, NRG1, NSD3, NXPE3, OGFOD3, OGT, ORMDL2, OSBPL2, OSBPL9, OSGIN2, OTUD7B, OTULIN, OTULINL, PAFAH1B1, PAG1, PANK2, PAPOLA, PAQR5, PARP14, PARP8, PDCD2, PDCD6IP, PDE3B, PDP2, PDS5B, PHC3, PHF20L1, PIAS2, PIGK, PIGM, PIK3CB, PITPNC1, PKN2, PLSCR1, PMAIP1, PNN, POLDIP2, POLR3A, POMP, PPBP, PPFIA1, PPFIBP1, PPP1R15B, PPP2CA, PPP2R5C, PPT1, PRELID3B, PRKAA1, PRKAR1A, PRKCA, PRMT2, PSIP1, PTEN, PTER, PURA, RAB11FIP1, RAB18, RAB2A, RAB3D, RABGEF1, RABIF, RASSF2, RBFOX2, RBM12, RBM25, RBM39, RFX3, RHOB, RIF1, RLIM, RNF41, RPL13, RPL27A, RPP30, RPS6KA3, RRM2, RRM2B, RSU1, RTF1, SAR1A, SCD, SDC2, SDC4, SEMA3A, SEPSECS, SERP1, SERTAD2, SESN3, SESTD1, SETX, SH3BGRL, SHC1, SIKE1, SKAP2, SKI, SLC11A1, SLC25A37, SLC35A3, SLC35B4, SLC35D1, SLC35E1, SLC4A1, SLC5A3, SLIT3, SLITRK4, SMAD4, SMARCC2, SMC2, SMC6, SNRNP48, SNTB1, SNX13, SNX2, SORT1, SP100, SPAG9, SPART, SPAST, SPOCK2, SPPL3, SPRING1, SPRTN, SPTBN1, SREK1, SRP72, SRPK1, SS18, ST7L, STAM, STARD13, STAU2, STEAP2, STEAP4, STK24, STK38L, STMN1, STMP1, STX11, STX17, SUB1, SUDS3, SUMO3, SURF4, SUZ12, SYT11, SZRD1, TAPT1, TBC1D15, TBC1D16, TBL1XR1, TCF4, TGOLN2, THUMPD3, TIAL1, TLE3, TLE4, TLR6, TM4SF1, TM4SF18, TMBIM4, TMEM127, TMEM135, TMEM140, TMEM237, TMEM245, TMEM248, TMEM38B, TMEM43, TMEM50A, TMEM50B, TMEM87A, TMEM97, TMF1, TMOD1, TMX3, TNFAIP8, TNKS, TNPO1, TNS1, TOMM20, TOX4, TPCN2, TPM4, TPMT, TRAF5, TRAK1, TRAK2, TRAPPC10, TRAPPC8, TRIM58, TRIOBP, TRMT1L, TRNP1, TRPS1, TSPAN2, TSPAN3, TSPYL1, TTC39C, TTC7A, TXNDC15, TYW5, U2SURP, UBA6, UBE2D2, UBE2D3, UBE2G1, UBE2R2, UBN2, UBQLN1, UHMK1, URB1, URB2, UTP23, UTP25, UTRN, VCL, VEGFA, VEZT, VPS37A, VSIR, WARS1, WDFY2, WDFY3, WDR20, WDR5B, WLS, WNK1, WSB1, WWC2, XPNPEP3, XRN1, YIPF4, YTHDF3, YY1, ZBTB1, ZBTB14, ZC3HAV1, ZDHHC2, ZDHHC3, ZFAND1, ZFHX3, ZFP91, ZFX, ZFYVE16, ZMPSTE24, ZNF106, ZNF117, ZNF195, ZNF24, ZNF292, ZNF529, ZNF644, ZNF737, ZNF780A, ZNRF2
Column: 41416_2026_3451_MOESM6_ESM.xlsx-工作表1-Unnamed_1

Genes (492): AASS, ABHD2, ABL2, AGFG1, AKAP13, ALDH3A2, ANK3, ANKH, ANKRD17, ANXA11, AP1G1, APPL1, AQP9, ARHGAP11A, ARHGEF12, ARHGEF2, ARIH1, ARK2N, ARL2BP, ARL5B, ARL6IP6, ARL8B, ARPP19, ARRB1, ATP6V1A, ATXN3, B4GALT6, BAG5, BCL2L11, BCORL1, BTG1, BUB3, C1RL, C1orf52, CACUL1, CAPZB, CBX3, CCNL2, CCNY, CD109, CD2AP, CDC42SE2, CDK17, CDKN1B, CENPN, CEP41, CFAP97, CHRNA5, CHURC1, CLCN4, CLOCK, CMTM6, COX15, CPM, CPNE3, CREM, CSDE1, CSNK1A1, CSTF2T, CTC1, CTSD, CYTIP, DENND1B, DEPDC1, DGCR2, DIABLO, DNAJC16, DNAJC21, DNAJC5, DPY19L3, DRC8, DUSP3, EEF1AKMT2, EGR1, ENPP1, ENPP4, ENTPD1, ENY2, EPG5, EPOR, ERO1A, ETF1, EXOC5, EXOSC2, FAM135A, FAM13B, FAM76B, FANCA, FANCF, FDX1, FKBP5, FSTL1, FXN, FXR1, GAB1, GASK1B, GLUD1, GLUL, GM2A, GNL3L, GPATCH8, GPC6, GPR107, GSK3B, HDAC2, HECA, HNRNPDL, HPS1, HSPA9, HUS1, ICE2, IFT22, IMPA1, INSIG1, INTS6, INTS7, ITGA4, ITGB8, JAK2, JUN, KATNAL1, KCNMA1, KDM5C, KITLG, KLHL24, KLRD1, KRABD4, LAMTOR3, LARP1, LARP4B, LBR, LCP2, LEPROTL1, LSAMP, LUC7L3, LYRM2, LYRM7, LYST, MACC1, MACO1, MAF, MAP3K7, MAX, MBTPS2, MED21, MED28, MED4, MEF2A, MEGF9, MFN1, MFSD8, MGAT2, MGAT4A, MIER1, MIMS1, MKRN1, MLEC, MLX, MMUT, MOCS3, MPEG1, MRE11, MRPS10, MRPS25, MRTO4, MS4A1, MS4A7, MSL1, MSMO1, MTAP, MTCH2, MTERF4, MTF2, MTMR2, MTMR3, MTR, MYH9, MYNN, N4BP2L1, NAB1, NADK2, NANP, NAPEPLD, NARS1, NCBP3, NCEH1, NCOA4, NDRG3, NDUFS1, NEDD1, NEMP1, NFAM1, NFE2L1, NFIC, NIP7, NIPAL3, NIPBL, NLK, NLN, NNT, NOL8, NOLC1, NOTCH2NLA, NPL, NRAS, NRP1, NT5C2, NT5E, NUDT16, NUDT21, NUMB, NUP43, OAS2, OGA, OPA3, OSMR, OTUB2, PABIR1, PAFAH2, PAGR1, PAICS, PAIP2, PARP9, PBRM1, PCGF3, PCGF5, PCLAF, PCMTD2, PDE4D, PDHA1, PDIA3, PDIA4, PDIA6, PDK3, PDPK1, PDS5A, PEX13, PEX19, PEX2, PFDN4, PFKFB2, PGAM5, PHF20, PHIP, PHKB, PIGX, PIK3R1, PIKFYVE, PIM1, PIP4K2A, PJA2, PKNOX1, PKP2, PLAUR, PLOD2, PM20D2, PNPT1, POGLUT1, POLH, POLR1B, POT1, PPAT, PPIC, PPP1R10, PPP1R12A, PPP1R3B, PPP1R9A, PPP1R9B, PPP2R2A, PPP2R5A, PPP3CA, PPP4R3A, PPP6C, PRDM2, PRKACB, PRKAR2B, PROS1, PRPF38A, PRPF38B, PRRC1, PRTFDC1, PSD3, PTBP1, PTGFR, PTGS2, PTP4A2, PTPMT1, PTPN9, PURB, RAB30, RAB31, RAB3B, RAB3IP, RAB4A, RAB6A, RAB8B, RABGAP1L, RABL3, RALGAPB, RANBP1, RANBP2, RB1CC1, RBAK, RBBP4, RBBP9, RBL1, RBM11, RBM12B, RBM38, RBM41, RBM7, RBMX, RBMXL1, RBPJ, RC3H1, RDH11, REEP5, REPS2, RER1, RFT1, RHNO1, RHOH, RICTOR, RIMKLB, RIOX2, RIPK2, RMND5A, RNF111, RNF138, RNF144B, RNF149, RNF2, RNF24, RNF7, RO60, RPE, RPL15, RPL22, RPL28, RPS3, RTKN2, RUBCNL, RUFY2, RUNDC1, RUNX1, RYBP, SART3, SBNO1, SBSPON, SCAF11, SCP2, SDCBP, SEC22A, SEC23B, SELENOS, SELL, SENP1, SENP5, SEPHS1, SERPINB1, SETD7, SGO1, SGTB, SH3YL1, SIRT5, SLC10A7, SLC11A2, SLC12A2, SLC25A32, SLC25A36, SLC25A40, SLC39A9, SLC5A12, SLC60A2, SLC8A1, SMAP2, SMARCA5, SMARCC1, SMIM15, SNN, SNX10, SNX16, SNX18, SOD1, SOWAHC, SPIRE1, SPRED1, SPRYD3, SPTLC1, SQSTM1, SRA1, SRSF3, SSH2, ST3GAL6, STIMATE, STN1, STRBP, STX16, STX6, SUPT7L, SVIP, SYF2, SYNC, SYS1, TAF1B, TAGAP, TAP2, TARDBP, TAX1BP1, TBC1D5, TCF3, TGFBR2, THSD7A, TIMM10B, TIMM17A, TIMM8A, TK2, TKT, TLR2, TM2D2, TMED10, TMEM242, TMEM64, TMEM65, TMEM9B, TMOD2, TNFSF10, TOLLIP, TOR1AIP1, TOX, TPBG, TREM1, TRIM44, TRIQK, TSPAN6, TTC28, TTC9, TTPAL, TXNDC17, TYW3, UACA, UBA5, UBE2G2, UBE2N, UBE3A, UBE4A, UBR3, UFM1, UNKL, USP13, USP14, USP22, USP24, USP46, USP48, USP53, VAMP3, VANGL1, VGLL3, VHL, VMA21, VPS13A, VPS13C, VPS50, WWP1, XBP1, XIAP, XPO1, YOD1, YPEL5, YTHDC1, YWHAG, YWHAQ, ZBTB10, ZBTB24, ZC3H12C, ZDHHC20, ZFAND3, ZMAT3, ZNF200, ZNF236, ZNF268, ZNF276, ZNF43, ZNF460, ZNF516, ZNF518A, ZNF639, ZNF701, ZRANB1, ZRANB2, ZXDA
Column: 41416_2026_3451_MOESM6_ESM.xlsx-工作表1-Unnamed_2

Genes (483): ABLIM1, ACADM, ACADSB, ACAP2, ACBD5, ACOT13, ACSL3, ACTB, ACVR2A, ADAM12, ADAM22, AFG2A, AGMAT, AGO1, AGO2, AGO4, AIMP1, AK2, AKAP12, ALDOB, ALG13, AMIGO2, AMN1, ANKFY1, ANKRD13C, ANKRD28, ANLN, ANTXR1, ANXA4, AP3D1, AP3M1, APP, ARHGAP26, ARID1B, ARL1, ARPC5, ASH1L, ATP11A, ATP6AP2, B2M, B4GALT5, BAG2, BCL2, BDH2, BID, BKGD, BTAF1, BTBD7, BTBD9, BTN2A2, C15orf40, C1GALT1C1, C22orf39, C2orf68, C5orf15, CACYBP, CALCRL, CAMK1D, CAMTA1, CAND1, CAPN7, CASK, CBFB, CBLL1, CCAR1, CCBE1, CCDC198, CCDC71L, CCDC8, CCNJL, CCNT1, CCSER2, CD28, CD5, CDC6, CDCA4, CDH6, CDK1, CEP135, CEP43, CEP63, CFL2, CHMP5, CIP2A, CISD3, CLEC7A, CLIP4, CLK4, CMIP, CNIH1, CNNM2, CNNM3, CNOT6, CNTLN, COBLL1, COL11A1, COL1A2, COL5A2, COMMD2, COPB2, CPEB4, CREBBP, CREG1, CSNK1E, CSNK1G1, CTBP2, CTPS1, CYRIB, DAPP1, DBNL, DCAF5, DCK, DDHD1, DDX18, DDX21, DDX6, DEDD, DELE1, DFFA, DGKE, DHTKD1, DHX9, DICER1, DKK3, DMXL1, DNAJB9, DNM1L, DPH3, DPY19L4, DR1, DST, DSTN, DUT, DYRK1A, ECHDC1, EFHD2, EFR3A, EFTUD2, EIF2S1, EIF4E, ELL, ELOVL5, EMC10, EPS15, ERBIN, ERGIC2, ERRFI1, EZR, FAAP20, FADS1, FAM120B, FAM168B, FAM222B, FASTKD2, FBXO22, FCGR3B, FDXACB1, FGF1, FHIP2A, FOS, FOXK2, FOXN3, FUNDC2, FYRD1, GABPA, GATAD2A, GCLC, GDF11, GK, GLIPR2, GLO1, GLRB, GNA13, GNB1, GNPNAT1, GORASP2, GPAT4, GPR183, GTF2H3, HAUS2, HDGFL3, HECTD2, HEG1, HEXIM1, HIPK1, HIPK3, HLA-E, HMGA2, HMGB1, HMGB2, HNRNPC, HNRNPLL, HNRNPUL1, HP1BP3, HSBP1, HYCC1, IDI1, IFI44L, IFT38, IKBKB, IL13RA1, INKA2, IPMK, IQGAP1, IQSEC1, IREB2, ITGA1, JCHAIN, KAT6A, KCNE3, KDM2A, KHDRBS1, KHNYN, KHSRP, KIAA1217, KIAA1549L, KIF1B, KIF3A, KLF7, KLHL42, KNSTRN, KPNA3, KPNA6, LAIR1, LCOR, LFNG, LIN54, LIPA, LONP2, LPCAT2, LRP6, LRP8, LRRFIP1, LRRFIP2, LYSMD3, MAN1A1, MAP3K20, MAP3K3, MAPDA, MAPK8, MARK3, MBD1, MBD2, MCPH1, MED14, MFAP3, MIGA1, MRS2, N4BP2L2, NEDD4, NEK6, NF1, NPTN, NUP98, OCIAD1, ODF2L, OLA1, OSBP2, OSBPL3, PECAM1, PF4, PHAX, PODXL, PRPSAP1, PRRC2B, PTPN1, PTPN11, PTPN2, PTPRK, PTPRO, QRSL1, RAB11FIP2, RAB22A, RAB3GAP1, RIC1, RIGI, RMP64, RPN1, RTN1, RTN4, RUFY3, SAR1B, SARAF, SCN8A, SEC14L2, SEC22B, SEMA3C, SERINC1, SERINC5, SERPINB9, SET, SETDB2, SF3A1, SFT2D3, SGMS1, SGMS2, SGPL1, SH3BP2, SH3BP5, SH3KBP1, SIK2, SIK3, SIRAL1, SIRPB1, SIRT3, SLC15A2, SLC16A1, SLC23A2, SLC24A4, SLC25A11, SLC25A17, SLC25A38, SLC2A13, SLC38A10, SLC41A2, SLC46A1, SLC49A4, SLC7A1, SLC9A8, SLFN5, SMAP1, SMC4, SMG1, SNAP23, SNAPC1, SNRPD3, SNX29, SOCS6, SPATS2L, SPIB, SPOP, SPRYD4, SPTLC2, SRGAP1, SRP14, SRP9, SRPK2, SRSF2, SRSF5, SRSF6, SRSF7, SSBP3, SSH1, ST3GAL2, STAG2, STAT6, STAU1, STC1, STC2, STK40, STOM, SUGT1, SWAP70, SWT1, SYPL1, TAB3, TAL1, TATDN3, TBC1D12, TDRP, TECPR2, TENM1, TENT5C, TET3, TFDP1, TGFB2, THAP1, THBS2, THEM4, THSD4, TIGIT, TIMM21, TIMP3, TIPE1, TIPRL, TLCD3A, TLR7, TM4SF19, TMEM107, TMEM144, TMEM170B, TMEM263, TMEM47, TMEM71, TMPRSS15, TMX4, TNC, TNFRSF10B, TNFRSF1A, TNFSF8, TOR1A, TOR1B, TPP2, TRA2B, TRAF3, TRDMT1, TRERF1, TRHDE, TRIM14, TRIM23, TRIM25, TRIM35, TRIM5, TRIM8, TRIP11, TRMT10A, TRMT13, TRPM7, TSPAN5, TTC14, TTC19, TTC39B, TTF2, TWSG1, TXLNG, TXNDC9, TXNL4A, UBA3, UBE2L3, UBE2V2, UBE3C, UBTD2, UBTF, UCK2, ULK2, UMPS, UQCC1, UQCR11, USP25, UST, UXS1, VAMP4, VBP1, VEZF1, VNN1, VPS29, VPS35, VPS41, VTA1, WDHD1, WDR89, WWP2, WWTR1, XPO7, YAP1, YRDC, YTHDC2, ZBTB21, ZBTB4, ZBTB40, ZBTB41, ZC3H14, ZC3H7B, ZDHHC9, ZFP28, ZFP36, ZFYVE26, ZHX3, ZMYND11, ZNF10, ZNF100, ZNF217, ZNF248, ZNF254, ZNF277, ZNF281, ZNF326, ZNF33A, ZNF384, ZNF398, ZNF507, ZNF548, ZNF561, ZNF652, ZNF654, ZNF655, ZNF678, ZNF697, ZNF709, ZNF714, ZNF740, ZNHIT3, ZNRF1
Column: 41416_2026_3451_MOESM6_ESM.xlsx-工作表1-Unnamed_3

Genes (492): AAK1, ABHD17B, ACTR8, ADAM10, ADAMTS1, ADAMTSL1, ADARB1, ADCY7, ADGRL2, ADGRL3, AKAP10, AKAP11, AKNA, ALG1, ALG10B, ALG11, ALS2CL, AMD1, ANKLE2, ANKRD26, ANP32E, AP3M2, AP5B1, APC, APLP2, APOBEC3A, AQR, ARB2A, ARF3, ARF4, ARGLU1, ARHGAP12, ARHGEF28, ARHGEF7, ARID4A, ARL8A, ARMC1, ARRDC3, ARSB, ARSD, ASAH1, ASCC1, ATAD2, ATF1, ATP13A3, ATP1B1, ATP2B1, ATP6V0C, ATP6V1C2, ATP6V1E1, ATP8A1, ATP8B2, ATPSCKMT, ATRX, ATXN10, AZI2, B3GALT6, BAZ2A, BAZ2B, BCL6, BCL9L, BET1, BFAR, BIRC3, CD40, CD83, CD84, CDC42, CDC42SE1, CDV3, CENPU, CETN2, CHD7, CHFR, CHST9, CISD2, CKAP2, CMTM3, CNOT4, CNOT9, COMT, CRLF3, CSE1L, CTDSPL2, CUL3, CXCL16, CYP4F3, CYP51A1, DAG1, DCAF10, DCDC2, DCN, DCTN5, DDX52, DENND4A, DESI1, DIPK1A, DIS3, DLGAP4, DOCK5, DUSP6, EBAG9, EEF2K, EHD1, EIF1B, EIF2A, EIF2AK1, EIF4A2, EIF4B, EIF4E2, EIF5B, ELAPOR2, ELAVL1, EML1, ENDOV, EPC1, EPDR1, EPHA5, EPM2A, EPM2AIP1, EPN2, ERGIC1, ERI1, ERLEC1, ERMP1, ERP44, ETS2, ETV1, ETV6, EXTL2, FAM114A1, FAM13A, FAM151B, FAM177A1, FAM53C, FAM78A, FANCC, FARP1, FBXL3, FBXL4, FBXO11, FBXO33, FBXW11, FCGR2A, FCHSD2, FCRL1, FDFT1, FEM1B, FEM1C, FKBP1A, FLI1, FMN1, FNDC3A, FOXL1, FOXN2, FOXO1, FRAT1, FRYL, FZD5, GAB2, GABRG1, GADD45A, GALK2, GALNT10, GALNT2, GALNT7, GATAD1, GATAD2B, GCFC2, GCSAM, GDI2, GDPD1, GEN1, GFM1, GGACT, GID8, GIMAP1, GIMAP4, GIT2, GK5, GLIS3, GLYAT, GNA12, GNAI1, GNB5, GNG7, GNL1, GOLGA7, GOLGA7B, GOLPH3L, GOLT1B, GOPC, GP2, GPCPD1, GPD2, GRK5, GSR, GTF2A1, GTF2H1, GTPBP4, GZF1, H6PD, HACE1, HAUS5, HBS1L, HDHD2, HEBP2, HERPUD2, HIF1AN, HINT3, HIPK2, HLA-A, HLA-DQA1, HNMT, HNRNPA0, HNRNPK, HNRNPU, HOOK1, HPGD, HPS4, HPS5, HSD17B12, HSDL2, HSPA5, IDH3A, IFIT2, IL1RAP, IL21R, IL31RA, INPP5K, INSR, IP6K1, IP6K2, IPO11, IRS2, ITFG2, ITGAX, ITPK1, IVD, KAT2B, KAT6B, KCTD15, KDM6A, KDM7A, KIAA0040, KIF16B, KIF2A, KLF2, KLHL15, KLHL6, KMT2C, KPNB1, KRIT1, KTN1, L2HGDH, LACTB2, LATS1, LDLRAD4, LETM1, LIG3, LILRB3, LIMK2, LIMS1, LIX1L, LPCAT1, LRATD2, LRRC58, LSM5, LTN1, LZTFL1, MACROH2A1, MAFB, MAFG, MAGI3, MAGOHB, MAN1A2, MAP1B, MAP1LC3B, MAP4K5, MAPK13, MAPRE1, MAT2B, MBOAT2, MBOAT7, MBP, MCTS1, MED29, MEF2D, METTL4, MFSD6, MGA, MICALL1, MKI67, MLH3, MNT, MOB1A, MPC2, MPP7, MPPE1, MRPL57, MRPS16, MRPS23, MRPS7, MSANTD3, MSANTD4, MTHFSD, MTO1, MTRF1, MXRA7, MYO1B, NAA15, NAA30, NAPG, NBN, NCF2, NCOA3, NCOA7, NEMF, NET1, NEXN, NFATC3, NFXL1, NFYA, NHLRC3, NIPA1, NIPSNAP3A, NKIRAS1, NKRF, NPC1, NR1D2, NR2F2, NRF1, NSFL1C, NSRP1, NUCLEOLIN, NUDCD1, NUP133, OAZ1, OBSL1, ODF2, ORC2, ORMDL1, OTUD4, P3H2, P4HA1, PABIR2, PABPC1, PACSIN2, PADI2, PALLD, PARP1, PARVG, PATL1, PAWR, PAX8, PBX3, PBXIP1, PCBD2, PCDH15, PCDH7, PCGF2, PCMTD1, PCYT2, PDE12, PDE4B, PDGFC, PECR, PELI2, PEX26, PGAP1, PGM2, PGPEP1, PHACTR2, PHF21A, PHOSPHO1, PHTF2, PHYKPL, PIK3AP1, PIK3C2A, PIK3IP1, PIP4K2B, PITPNB, PLCB4, PLD1, PLEKHA1, PLEKHA8, PLEKHG2, PLRG1, PLS1, PMEPA1, PNO1, PNPLA8, POFUT4, POGZ, POLR3K, PPHLN1, PPM1F, PPM1K, PPP1R12B, PRDM4, PRDX3, PREPL, PRKAB2, PRKAG2, PRKCD, PRKD3, PRKX, PRP4K, PRPF18, PRSS23, PSAP, PSMC2, PSMD11, PSMF1, PTCH1, PTGDR, PTGER2, PTGER4, PTGES3, PTPRE, PTPRG, PVR, PWWP2A, QDPR, QPCT, QRICH1, QTMAN, RAB1A, RAB21, RAB27A, RAB33B, RAB5A, RAB5C, RAD1, RAD18, RAD23A, RALGPS1, RAP1A, RAP2C, RASAL2, RBM17, RBM18, RBM34, RBMS1, RBPMS, RCC1, RCHY1, RCN2, RCOR1, RDX, RETREG1, RETREG2, RFC5, RGMB, RGS10, RHOA, RIC8A, RIOK3, RMDN1, RNF10, RNF115, RNF139, RNF14, RNF166, RNF187, RNF216, RNF44, RNGTT, RORA, RPRD2, RPS23, RPS6KB1, RRP15, RSF1, S100PBP, SAMD9, SAP30BP, SATB1, SCD5, SCML4, SDE2, SEC14L1, SEC63, SECISBP2L, SECTM1, SEMA4D, SENP2, SLF2, TENT2, VCF1, VPS26C, WASHC4
Column: 41416_2026_3451_MOESM6_ESM.xlsx-工作表1-Unnamed_4

Paper: PMC13427831 (part 1 of 2)
